Paper: PMC11747726
Source: Rummagene, which extracts columns of genes from supplementary tables. Genes are given as human symbols even where the study used another organism, and not in the table's order.

Column: cpn-23-1-15.nxml-Table_1-PDE_family
Genes (16): PDE1B, PDE1C, PDE3B, PDE4A, PDE4B, PDE4C, PDE4D, PDE5A, PDE6B, PDE6C, PDE6D, PDE6G, PDE6H, PDE7A, PDE7B, PDE8B

Column: cpn-23-1-15.nxml-Table_1-Gene
Genes (11): PDE10A, PDE11A, PDE1A, PDE2A, PDE3A, PDE4A, PDE5A, PDE6A, PDE7A, PDE8A, PDE9A

Column: cpn-23-1-15.nxml-Table_4-PDEs
Genes (18): FLT3LG, PDE10A, PDE11A, PDE1A, PDE1B, PDE1C, PDE2A, PDE3A, PDE3B, PDE4A, PDE4B, PDE4D, PDE5A, PDE7A, PDE7B, PDE8A, PDE8B, PDE9A
